Paper: PMC13616919
Gene lists read by software from the paper's tables and supplementary files (Rummagene). Names were converted to human gene symbols, whatever the organism studied; row order is not kept.

Column: 41467_2026_77140_MOESM4_ESM.xlsx-B_BioGrid_interaction_analysis-interactor_protein_name
Genes (14): RAC3, RHOA, CDC42, RUFY1, RAC1, RAB11A, RHOG, STX7, EZR, IFITM3, RHOB, RHOC, RAB25, KRAS
